Paper: PMC5959866
Source: Rummagene, which extracts columns of genes from supplementary tables. Genes are given as human symbols even where the study used another organism, and not in the table's order.

Column: 41467_2018_4329_MOESM4_ESM.xlsx-Supplementary_table_5-Unnamed_0
Caption: Mascot generic format (.mgf) files and searched against the human SwissProt protein database (v. 20**1**)  Supplementary Data 1
Genes (947): SRRT EIF3G MRPS18C DYSF ANP32A CHORDC1 ZBTB24 MRPS9 RPRD1A ZNF326 SEMG1 INVS SART3 GIMAP4 DNAH17 S100A9 UNK BUD23 CAST TXNDC5 MYO7A DHODH SRSF1 LIPT1 MAD1L1 PRPF6 ZNF404 KGD4 JADE3 CLIP1 ZC3H14 TOX4 SMC1B TUBG2 DYNC1I2 DDX39B ASF1A TRIR PSMA8 RAE1 UTP14A CCDC12 UBAP2L EEF1B2 ERO1A NHLRC2 MPG ARHGDIB ESPL1 TUBB GLI4 SORT1 SRPK2 RPL7A RPL29 QSER1 CCDC137 RPP25L TCP1 RING1 FRG1 DKC1 RSBN1 LEO1 SIT1 VDAC1 RNF2 LIME1 SNU13 MLLT1 CSNK2A2 BAZ1A WBP11 IGF2BP1 NOM1 ERP29 SF3B1 NOL6 UTP18 LSM3 KDM6B MKLN1 RSRC1 BCAP31 TLN1 RTRAF KNL1 PTGES3 ASH1L MRPS17 GRIA2 ITGB1 TSN RBMX2 PAF1 CSNK2B NCOA5 ANKRD17 RSRC2 EFHD2 CWC27 PSMC6 ZRANB2 BCLAF1 IK AFAP1 TAF1C ZNF346 AP1G1 HELLS PDIA3 CHCHD4 ELL DDX55 WDR18 MRPL16 SMARCE1 SMU1 CCT8 NAV2 STAU1 VIM ARMC8 SMARCA4 REPIN1 INTS14 TOMM70 SAFB2 AIP SGO2 PPIL1 LARS2 SH3GL3 AP2A1 UBR5 NACA C1QBP ADNP ZC3HAV1 TRAP1 GRHPR RPL10A RNH1 CSTF2 FUBP1 CTCF SBK2 NUBPL PPP1CA TIMM8A TIMM9 ZBTB35 GIGYF2 RANBP1 PRP4K RPL22L1 KDM2B SPTBN1 LAMP1 SUPT6H ACTR3 ARPC5L ARID4B RNF168 MEAF6 INTS10 CEP112 PPP5C MAD2L1 MTCL2 HSP90AA1 H1-2 TBL1XR1 TBC1D10B PPP6R1 ANKRD13D CTPS1 SF3B2 STOML2 NOLC1 WTAP PA2G4 PPWD1 TP53BP1 USP10 CEP120 TUFM ZMYM2 BRD1 OTUD4 FXR1 TPM4 KDM5A GLO1 RPL12 RHOG DPYSL5 RBM15 EIF4G1 MTREX RPRD1B MCRIP2 GIMAP1 RAC2 RPL6 LIMA1 KNTC1 CCT2 PPP2R5D EMC2 CCT6A GNL2 MYO1B SNX3 GRK2 NUFIP2 NXF1 DCD PAGR1 SUMO2 CACNA1H CWC22 SUPT16H PSMB8 LUC7L OBI1 MEN1 PRRC2A ARPC2 HNRNPUL2 GNAS CIRSR BRF1 GTPBP1 EIF3J RFC1 NUDT21 NOP2 EBNA1BP2 PSME1 TSSC4 MPP1 PFDN6 PDZD2 SLC25A1 PDLIM2 CEP290 MKI67 NXT2 AFF2 CRNKL1 LZTFL1 ZNF850 HIP1R RTF1 CCT7 TRIM28 ANKRD28 DNAJC8 FDFT1 KIF3A RPL22 MBD2 EIF3K EPS15 THOC3 RBM4 PSME2 KMT2A CNBP PFDN4 BRD2 BRCA1 CCDC93 GEN1 GNB1 ZBTB4 MSL2 LEF1 DDX54 TIMM50 DNAJC9 RAVER1 SCAF11 MYL6B KLHL40 CREBBP CLASRP RIMBP3 CREB1 TBL3 CACYBP SUGT1 EHMT2 CDC26 EEF1G WAPL RPRD2 RFLNB ABLIM1 HNRNPA1 CLTB DBNL CALU PCGF1 DCTN1 PCM1 CRLF3 MOB1B AARS1 KNOP1 RPL18 PPIP5K1 MRPS28 RPL35A BOD1L1 CEP97 ZNF526 CHD3 MYO1G DAP3 EPRS1 NCOR1 IPO5 PDIA6 RBM6 SMARCA5 NINL AKAP13 DDX46 TUBA1A NOP58 MTDH ACOT7 NOP14 RCL1 RANBP9 TRAF3 KIF22 PHRF1 ZNF281 LARP4 CKAP5 COPB2 LSM8 SEC31A EIF3M ANAPC1 AP2M1 LGALS9 RPA2 PTPRC LYAR ZNHIT6 ARAP2 ZNF638 COIL NUDT1 COPG1 SERF2 PRKAR1B MYH9 SEC16A ZNF428 CDC37 TPR CDCA2 MAST1 PSMD11 HSP90AB1 CCT3 RPLP0 MSN PRMT1 RPL27 ERBIN MIX23 STIP1 RP9 SNAP23 LUC7L3 CCP110 NOC4L LUZP1 CSNK2A1 FARSB CDC73 RSL1D1 RBM7 TBCA CACTIN NUDC MRPS27 KRI1 DDX3X SIN3A SMC1A PPIG CDR2L CDCA7L PJA2 ATPAF2 SH3GL2 WASF2 EEF2 UHRF1 VPS72 NFXL1 BRPF1 POLR1B EXOSC8 LMAN1 UQCRC1 NPAP1 SENP3 RBBP6 MAP4 ZNF267 MYH3 HOOK3 TEKT2 NKTR DHX33 PSMB9 CEP131 GNG5 FBL SON GPATCH4 PPIH TOGARAM1 ITIH3 CDC16 DUT ZMYM3 NHERF1 ZNF316 RANBP10 EIF3I PHC1 FLNA KATNB1 GRB2 CASP3 CDK11B N4BP2 SAAL1 BAZ1B SNX27 ACTN4 MATR3 ATP6V1A SNRPE CHMP4A HGH1 NME2 CDC23 SF3A3 TCF12 FDXR EIF4E1B NSD2 EVL HSP90B1 HCFC1 WDR46 NUB1 ACTR2 SPTAN1 PRKAR1A PSMB1 TRIM33 TMA16 FKBP4 GPKOW DDX39A HTATSF1 NISCH NUCLEOLIN ENY2 ZC3H13 HP1BP3 SART1 SRSF11 SEPTIN11 CORO1B RYBP SPOUT1 GMPS RAMAC TMOD3 DBN1 MCF2L ESF1 C1D OGDH MAP3K20 GDI2 MLLT3 SND1 NGLY1 NUP153 KMT2D RBM26 PDHX TUBGCP5 RGPD8 MCM3 ITGB2 SS18L1 NUP43 EIF3E PAK1IP1 CPSF6 ELOA MLLT10 HDGFL2 YBX1 RUNX1 RFC2 BAG3 HNRNPH1 HIRIP3 RPS12 AFF4 SUGP2 ZNF655 SNRPD3 GAL3ST4 ATP2A3 CBFB ZAP70 GAS7 MRTO4 RBM28 RRP9 IKZF1 THOC5 NUMA1 VEZF1 SUDS3 CHMP2A CENATAC SPATA7 TMF1 CTBP1 SH3BGRL CDK10 AP1S1 CD2AP SAP130 TXLNA ZNF416 UBA52 MYL4 MBD1 HCLS1 GTF3C1 YWHAB SRSF5 CDC27 USP5 PHC3 NUSAP1 PPP2R1A NIFK TRUB1 GCC1 PCGF2 SHCBP1L PSMA3 PALM2AKAP2 U2AF1 RPP40 CLEC16A PGAM5 MED19 AATF CENPV DYNC1LI2 PLXNB2 PSMA7 PBRM1 PRPF4 SLC4A1AP ACADM POLB ZNF177 ZNF629 C17orf78 MND1 RBBP5 C12orf43 MAP4K4 NOC3L SSNA1 MAP7D1 NKAPD1 MAPRE1 CUL1 STAC CCNT1 CXCR4 PAICS CHAMP1 UBA1 CHERP THOC7 PELP1 CAPRIN1 PIK3CD MYO15A CHTOP RAB37 METTL3 DHX16 ZNF22 RPL37 PPHLN1 BSG ECT2 HNRNPA2B1 TKT RBM33 CTR9 STAG2 MYDGF PDHA1 POLR2C SETD2 CYP4V2 HIBADH OGT NUP160 CPSF4 KCNA2 ECHS1 USP39 SH3GL1 BPTF TPP2 RBM19 ZC3H4 RAB11A TUBA1B VPS26C XAB2 TAF4 RNF138 NIPBL DHX57 POLR1F PHF20L1 RBM5 MPRIP RPL15 ALDH5A1 MED16 TUBA4A MRPS35 ANP32B GFPT2 SF3B6 LARP4B ATP5PF CCT5 SSU72 TRA2B ATAD2 JADE2 HIPK4 SMARCB1 SNRNP27 DIAPH1 AKAP8 MYC ARPC3 SMYD3 IKZF3 NONO GLIPR2 DNM1L STX1B ATP5F1D HMGN1 CAD RNF40 SCN5A POLR2A LIFR HADHA GATAD2A B2M HINT1 GNL1 RPGRIP1L TLN2 ING2 H2BC12 LEMD2 BCOR PRKAR2A CORO1C PGD ARHGEF12 ADA STRAP COPE DPY30 ZNF148 RPL32 EIF3L SLC25A25 SBSN NSRP1 RPL34 PNPT1 HLA-A ING4 MCM2 ACTB IRAG2 ACLY CHD4 GFAP CD2BP2 RPS10 DMAP1 POLR2J AKAP8L TSPYL2 SCOC NME1 C8orf33 ACSF3 STON2 SPC24 NASP CLPB SGTA TCOF1 ARHGEF6 RPL26 G3BP1 ZFP1 FAM120C CBX4 MYH10 TXNRD1 DNAJB14 ANKRD52 RPS19BP1 ZC3H18 PSIP1 DOCK5 TCERG1 DBT PML ABT1 PPP6R3 ATIC MRPL3 PPP6C ZNF443 CBX8 STMN1 MYL6 ESD COPS6 CDK9 ST13 SSR1 NOP53 RALA DLD PSMB2 MRPS11 KAT7 CAPZA1 GATAD2B CLIC1 TCAF1 LMO7 CEP72 ECPAS APLP2 CNPY2 TAF3 ZNF563 HNRNPA3 SNRPA1 TDRKH EIF2S3 RBM15B GSTO1 LRRC28 KHDRBS3 CENPP BCAS2 LAS1L LSM14A ZFP64 IFT81 ENKD1 KHSRP IWS1 PLEC MRPS5 EXOSC4 PPIL3 PEBP1 RAP1B UBTF NOC2L RBCK1 AFF1 CAPZB IFT57 SDAD1 PPP1R9B ZBTB1 DHX35 SNRNP40 GRAP RPL7 PRRC2C RAB11B RPL7L1 WDR26 TUBB4A LUC7L2 CSDE1 MLLT6 GTF2IRD2 TAF10 RPS8 PPP6R2 NHP2 ZCCHC7 POLR1C SCLT1 PNISR B4GALT5 PATZ1 BLM IDH1 RPL18A AFF3 SLX4 SNRPF EIF3B RPL4 PYM1 LRRFIP2 GANAB TPM3 RPL5 RPS17 CCNY SMC3 EED MYEF2 BICRA VIRMA C1orf35 EZR CCT4 GAR1 STEEP1 INTS8 MAU2 KPNA2 PSMB6 HSPA4L NUP50 UBR2 SPEN PSMD13 WDR33 SMC2 EXOSC5 SUPT5H FTSJ3 ZNF512 TTF1 LARP1 IMPDH2 PRPF38A SYTL2 ARL6IP4 FLNB SVIL GLUD1 AP2B1 TTC1 TRAF2 RRBP1 SAP30L BUD13 MYL12B RPL8 ELMOD1 SFXN1 DPP3 RRP12 CBLL1 RGS10 LASP1 ABRAXAS1 SPTBN2 EIF4A3 MRPS31 SMARCC1 CCNT2 USP7 BTBD8 ZNF292 GLS EXOSC9 ANAPC7 WRAP53 DHX36 DNTTIP2 ZNF32 CXXC1 ZGPAT DOT1L BAG2 SINHCAF ZFP91 RP2 CLSPN DIDO1 ANKRD44 TIMM13 C19orf53 SMARCC2 MTHFD1 FKBP3 DCAF12 SIPA1L1 HEATR5B LGALS8 ZCCHC8 DDX10 MEPCE SKIC8

Column: 41467_2018_4329_MOESM5_ESM.xlsx-supplementary_table_6-GeneSymbol
Caption: measured at each time point during the experiment and normalized to initial measurement after **2**  Supplementary Data 2
Genes (128): SMC3 MEN1 IK PRP4K CDCA7L GNL2 TBL1XR1 STIP1 SUPT6H DNAJC9 CHD3 ANP32B SMC1A CPSF4 CHERP IKZF1 CSNK2B WBP11 MCM3 LYAR VEZF1 ZNF512 HDGFL2 DDX46 RTRAF NUP50 RPL26 RFC2 JADE3 RPL22 SF3A3 ZC3H4 COPB2 XAB2 MSN JADE2 RUNX1 CSTF2 KPNA2 LUC7L3 ZC3H18 CHD4 AKAP8L DPY30 MAPRE1 NOP2 TPR LUZP1 GATAD2B VIM FUBP1 PRKAR1A CCT7 SF3B2 HOOK3 KAT7 PA2G4 THOC7 PSME1 ZNF22 DNAJC8 CTCF PSMA3 WDR33 CSNK2A1 LUC7L2 NUMA1 ZFP91 NIFK KMT2A GPATCH4 CCT5 SMARCB1 ACTB DHX16 RPL18 HSP90AA1 CSNK2A2 SPEN ZMYM3 RPL5 MAP7D1 PPP2R1A LASP1 TRIM28 SMARCC1 ANAPC7 RFC1 SON PAICS PSMA7 EIF3L BOD1L1 EIF3I HCFC1 RBM4 SETD2 EIF4G1 TIMM50 CHAMP1 PPP1R9B RRP12 PPHLN1 TBL3 PRRC2C CCT3 SRSF11 WDR18 PBRM1 RAE1 DCTN1 PML NUDT21 MCM2 ELOA NXF1 PSIP1 UBAP2L TPM4 TCOF1 ARL6IP4 CCT4 CIRSR ZMYM2 ZBTB35 NOLC1 SND1 SCAF11
